Paper: PMC11092904
Source: Rummagene, which extracts columns of genes from supplementary tables. Genes are given as human symbols even where the study used another organism, and not in the table's order.

Column: ijmcm-12-300.nxml-Table_1-Gene_name
Genes (5): RABGGTB RABGGTA KDR FOXD2 CYFIP1
